Paper: PMC8169703
Gene lists read by software from the paper's tables and supplementary files (Rummagene). Names were converted to human gene symbols, whatever the organism studied; row order is not kept.

Column: 41598_2021_90174_MOESM1_ESM.xlsx-Table_S3_MACS_DEGs-gene_id
Caption: including decreased expression of known modulators of inflammation (JUN, IRF4 and SMAD3; Supplementary Table **S3**)  Supplementary Information 1
Genes (512): ETV3L, IL18BP, NLRC4, MVK, KANK2, B4GALT2, COL6A2, C1orf21, PPBP, HLA-DPA1, HSPG2, LDHD, TPRG1, ANKRD22, FUT8, TNFRSF4, FAM13A, PDGFRB, CEMIP, CASKIN2, PKIB, LMTK1, MAF, CPED1, ENAH, ELOVL7, CPAMD8, GXYLT2, ATN1, HSDL2, ALOX15B, GADD45G, A4GALT, TNFRSF11A, F5, APBA1, TNFRSF18, BICD1, DNER, SLC45A4, DPYSL2, LILRA1, PRDM8, HEY1, SMPDL3A, SLC38A5, FBXO44, LYZ, LRP5, ANLN, SEMA3G, TLR5, THBS2, TM7SF2, FBLN5, PHLDB1, EDNRB, RHOBTB1, PITPNM2, ADGRE3, ARRDC3, TIFAB, PFN2, LILRA5, GATM, SAT1, LRP12, RCN3, WWC1, ABCA1, MVD, CPVL, NHSL2, NMNAT3, ZFP92, ADAM15, ZNF462, PRMT2IP, DHCR24, NRP1, KLF10, STEAP1, PIF1, MYO10, ST14, UPB1, NT5E, MYLK, GREM1, INSIG1, SCARB2, CYP19A1, PLK2, FDPS, TDP2, ACOD1, PCYT2, SLC16A7, DRC10, TSPAN4, METTL9, NEIL2, CBLB, TPM2, EPDR1, NCF1, TGFBR1, C1orf115, PDPN, RAPGEFL1, ADA2, RAI14, STK33, PLEKHH3, ADAM11, CD300A, NDP, AMOTL1, PIK3R3, RTL5, TMEM154, MYO1D, KSR1, NR2F6, GLIPR2, TAFA3, PIM2, ACAP1, CYP27B1, AZU1, SIRPB1, CISD2, APOO, GPR82, ICA1, DENND2B, ANGPTL4, MARCHF9, TLR7, SMIM3, NT5DC3, IL23A, NKD1, GAS7, RASAL1, PHETA1, ANXA1, CACNB1, DEPTOR, RGS14, ABCG1, SOX4, GGTA1, SLC16A10, MAP3K7CL, PDK4, PDE1B, LAMC1, ACAA2, SDC2, SLC9B2, HLA-DRB1, CAT, FXYD6, IGFN1, STAG3, SMAD3, EEF1AKMT3, CXCR5, VCAN, KCNAB1, SLC25A23, EPB41L1, TCN2, DIP2C, ADD3, LY86, EPHB3, EBI3, TMEM117, SLC16A1, IRF4, LGI2, ADGRA2, ADA, RAB40B, HLA-DPB1, NAV2, RNF122, SNCA, NAV1, APCDD1L, MT1A, IL16, HMGCS1, AACS, RUFY4, SEMA3C, BBS5, ACADVL, NOTUM, HTRA3, SLC22A5, ACAT2, TNFRSF9, MPEG1, SLC7A8, FNBP1L, ASGR2, FAM43A, TSPYL5, KCNJ10, ZDHHC9, PRELID3A, PIK3C2B, PTPRO, MMP19, ECH1, MMP25, CD163, DPYSL3, BCL11A, STOX2, RAB42, ITM2C, PTPRM, SCARB1, PIPOX, CENPV, ZNF219, CXCL1, LDLR, TRERF1, RGL3, SLC43A1, PAQR8, TRAF5, ASPH, CYSLTR1, CLSTN3, UTRN, PLXNB1, CNIH3, ABCG2, CD101, SH3PXD2A, IL6ST, XYLT1, MARCO, SLC1A2, LIF, DAPK2, RAB20, PHACTR1, DUSP14, PLIN2, SULF2, DNAJB5, PARP3, MYCL, SCG5, RIMS3, ARL4C, HK3, CAMKK2, CRYBB1, MYLIP, PROCR, CREB5, TMEM163, EMILIN1, ELL2, WNT5B, ACKR3, TNFSF13B, ACSL3, SDC3, LTBP2, TGM5, CEP170B, PLCB1, FGD2, FZD2, SMOX, CCDC88C, CCR2, IL21R, HLA-DMB, METTL1, RHOC, EGR1, DISP1, SINHCAF, FAM20C, FRMD4B, SASH1, WDR17, MAPK13, PCGF2, PON2, SH3RF1, CDC42EP3, TBC1D16, SHROOM4, TRPM2, MS4A6A, IPCEF1, SOWAHD, TSPAN13, UHRF1, SLC25A20, NFXL1, CIROZ, TOR3A, MACROD1, PDLIM4, TMEM97, IGSF6, FADS1, NPDC1, P4HA2, RETN, FARP1, SLC41A1, CYP51A1, ANO9, VWA8, FADS2, RGS16, JCAD, TSC22D1, INF2, SERPINH1, LGALS2, CTSL, S1PR4, TAGAP, ACACA, COL6A1, RHOBTB3, TPCN1, HSD17B14, ADAMTSL4, CTTNBP2, TPST1, NHERF2, FCGR3A, NMB, QPCT, BNC2, TMEM132A, SELENON, KANK1, CERCAM, KANK4, DPP4, MTSS1, ANKRD33B, CXCL5, CACNA1G, SCMH1, NF1, MYC, SERPINF1, TMEM123, SLC22A23, WNT5A, DMWD, PRPF40B, LPIN1, IDI1, MID1IP1, OLFM1, CXCL3, IMPA2, ITPR3, GIMAP8, CD84, KCNMA1, SGPP2, GP1BA, JUN, FN1, HLA-DQA2, TRAF3IP2, ITGB8, CLEC10A, GAPT, WDR54, LAPTM4B, LMO2, ADCY6, ABHD12, FGL2, DIXDC1, MSMO1, PKD2L1, COL4A2, KRT7, NDST1, RASGRP1, SOX12, PTGES, ETFB, FGFR1, LILRA2, DZIP1L, MAOA, MTUS1, HMOX1, ANKRD28, FCN1, SLAMF9, TRAF3IP3, GRAMD1B, FAM20A, C19orf38, CCNE1, CHST2, GLB1L2, LRRC20, PPFIBP2, MYO7A, CLIC2, FHAD1, RFLNB, ITGAV, RUBCNL, FUCA1, RCAN1, NKG7, CPT1A, CHPF, CBFA2T3, MMAB, PTPRN, TFPI, IGF2BP1, COLEC12, CMKLR1, ALDH1A2, GPR34, ME3, NIBAN1, RGS12, THBS1, ETV5, CNTNAP1, GRAMD4, CTNNAL1, SLC31A2, ARHGAP32, FABP4, SNN, BCAR1, FANCA, CD300LF, FCGR3B, ITGAE, SC5D, CASP1, NLRP12, CLEC17A, MRO, COL22A1, P2RY6, CDR2L, ALCAM, PADI2, ANPEP, RGS18, SCD, KLHL3, FASN, EEIG2, DYNC2H1, CYB561A3, ATP8B1, MB21D2, LPCAT1, SREBF1, MSC, CXCL8, MYO1B, USP2, AHRR, P2RY1, CLCF1, CLDN7, HTRA1, CXCL6, ETFDH, ATP2B4, DHCR7, SNX25, HS3ST1, DMPK, STARD4, TIMP3, PCOLCE2, CXCL2, RAB3C, FSCN1, SLC39A14, RASL10A, SELENOW, GIMAP7, ARMC9, TGFBI, METRN, QPRT, STEAP4

Column: 41598_2021_90174_MOESM1_ESM.xlsx-Table_S3_MACS_DEGs-gene_name; 41598_2021_90174_MOESM1_ESM.xlsx-Table_S3_MACS_DEGs-gene_name_1
Caption: including decreased expression of known modulators of inflammation (JUN, IRF4 and SMAD3; Supplementary Table **S3**)  Supplementary Information 1
Genes (513): GGTA1, FUCA1, DYNC2H1, SLC38A5, CDR2L, FCGR3A, DEPTOR, COLEC12, CXCL2, CACNB1, PKD2L1, THBS1, ANPEP, TNFRSF11A, ELL2, TPRG1, PON2, SASH1, ETV3L, RUBCNL, CEMIP, SMPDL3A, B4GALT2, CLEC10A, ICA1, FBXO44, LPIN1, RHOBTB1, CYSLTR1, MAP3K7CL, F5, VWA8, SNN, ZNF462, SIGLEC5, ASPH, CCR2, ANO9, FXYD6, CLDN7, RAB3C, DMPK, MAPK13, SGPP2, CASP1, METTL9, MACROD1, PHACTR1, TMEM97, SLC31A2, PAQR8, TGFBR1, DUSP14, FGL2, GAPT, ATP2B4, P2RY1, MB21D2, BCL11A, CLCF1, FRMD4B, SREBF1, ADAM15, DMWD, SMIM3, TGM5, ATP8B1, HLA-DRB1, ETFDH, LAMC1, RTL5, CLEC17A, CD163, COL6A1, ALOX15B, ACOD1, NKD1, RUFY4, STEAP4, PIPOX, WWC1, AHRR, ABHD12, FAM43A, BBS5, LIF, EPDR1, IMPA2, MID1IP1, CNTNAP1, PCGF2, NR2F6, HSDL2, IGSF6, FGFR1, CAT, SLC22A5, ADA, RHOC, NAV2, PLK2, MSMO1, SINHCAF, ADCY6, SLC1A2, TSPAN13, GIMAP8, NLRP12, ACSL3, BNC2, BCAR1, NIBAN1, MYLK, ANKRD28, SNCA, HS3ST1, SOX4, ANXA1, SLC16A10, INF2, SHROOM4, RHOBTB3, SLC43A1, THBS2, APCDD1L, PRDM8, NHERF2, CTSL, MARCO, TMEM154, CLSTN3, KCNJ10, PTPRN, PRELID3A, GIMAP7, HK3, SEMA3G, MRO, CAMKK2, HSD17B14, ANGPTL4, RCN3, TCN2, CPT1A, ADGRE3, SLC41A1, NMNAT3, ACADVL, CD84, SLC16A1, EMILIN1, AZU1, TPST1, C19orf38, DPYSL2, CMKLR1, FN1, TNFRSF18, RIMS3, GRAMD4, NKG7, TRERF1, ADA2, CHPF, SLC25A20, RAI14, DPP4, CPAMD8, ITGB8, RASAL1, PCOLCE2, COL4A2, EPHB3, SOWAHD, TSC22D1, IPCEF1, PARP3, NF1, ACAT2, TDP2, CCDC88C, ME3, NRP1, MPEG1, KLF10, FARP1, ASGR2, S1PR4, TFPI, TM7SF2, SDC3, SC5D, SLC7A8, SELENON, METRN, CXCR5, FCN1, SLC22A23, SCD, CRYBB1, NFXL1, MYLIP, PDLIM4, LILRA2, PDGFRB, PIM2, ARMC9, TBC1D16, TIMP3, CACNA1G, AACS, KSR1, LY86, KLHL3, APOO, IRF4, ZFP92, KANK1, ITGAV, FAM13A, HEY1, GAS7, ELOVL7, PIK3R3, TNFRSF9, XYLT1, TSPAN4, STK33, CCNE1, TMEM117, USP2, CD300LF, TNFSF13B, LRRC20, EEF1AKMT3, STARD4, LAPTM4B, PLEKHH3, PPBP, ITM2C, GRAMD1B, ITPR3, DNER, GPR82, LTBP2, PHETA1, PITPNM2, KRT7, MYO10, MYO7A, GPR34, EGR1, ST14, WDR54, GXYLT2, NCF1, SCARB1, CYB561A3, SDC2, CIROZ, ADD3, FHAD1, SLC9B2, IL18BP, ARRDC3, RETN, HLA-DPB1, FGD2, QPCT, MYO1D, TIFAB, NAV1, INSIG1, FUT8, TRAF3IP3, TMEM123, METTL1, TPCN1, PHLDB1, STAG3, ADAM11, EEIG2, DIXDC1, CENPV, CD300A, SERPINH1, AMOTL1, SCMH1, PTPRO, PLCB1, CDC42EP3, LMO2, HTRA1, PPFIBP2, PDPN, LRP12, MSC, EPB41L1, DNAJB5, GREM1, CISD2, ETV5, SAT1, PIK3C2B, CPVL, NLRC4, FNBP1L, DPYSL3, CXCL1, STEAP1, FBLN5, RGL3, PIF1, DHCR24, CNIH3, MS4A6A, HSPG2, RASGRP1, CXCL5, SCG5, RASL10A, RFLNB, DENND2B, PRMT2IP, HMGCS1, TRAF5, FABP4, MMAB, ACAA2, MYO1B, RCAN1, SLC39A14, PDE1B, IDI1, NEIL2, A4GALT, CREB5, KCNAB1, RGS16, NT5E, COL6A2, SLC45A4, SH3PXD2A, FAM20A, UPB1, COL22A1, RAB42, PDK4, ANKRD33B, LPCAT1, IL21R, LGALS2, DRC10, NOTUM, TNFRSF4, RAB20, ETFB, LILRA5, CXCL3, CTTNBP2, C1orf115, SCARB2, RAB40B, ACAP1, NPDC1, SIRPB1, CXCL6, RGS18, IL23A, SELENOW, QPRT, CYP27B1, SULF2, ENAH, VCAN, CBFA2T3, ITGAE, LRP5, C1orf21, CTNNAL1, TPM2, SERPINF1, LILRA1, HLA-DPA1, SH3RF1, ECH1, NMB, TMEM163, ZNF219, TMEM132A, JUN, CD101, ANLN, TLR5, FASN, KANK2, LDHD, MVD, DHCR7, IGFN1, SLC25A23, RGS14, MTUS1, MMP25, SMAD3, FANCA, PADI2, HTRA3, ACKR3, RGS12, IL16, PROCR, ADGRA2, TOR3A, TAFA3, LMTK1, TLR7, WDR17, FSCN1, FDPS, GLB1L2, ABCG1, ANKRD22, SMOX, PRPF40B, STOX2, FADS1, ARL4C, ATN1, FZD2, ABCA1, BICD1, PCYT2, DAPK2, NDP, P2RY6, CLIC2, PLIN2, NHSL2, HLA-DQA2, CERCAM, ACACA, DZIP1L, RAPGEFL1, GP1BA, MAF, RNF122, UTRN, FADS2, P4HA2, SOX12, LDLR, KCNMA1, NT5DC3, EDNRB, MYCL, EBI3, LYZ, ARHGAP32, MAOA, MVK, PTPRM, KANK4, HLA-DMB, CASKIN2, NBL1, PLXNB1, TRAF3IP2, TRPM2, PKIB, JCAD, FAM20C, CYP19A1, IL6ST, ALDH1A2, PFN2, DISP1, CXCL8, TSPYL5, WNT5A, CPED1, CHST2, SNX25, TGFBI, LGI2, DIP2C, CEP170B, ZDHHC9, MTSS1, SLC16A7, SEMA3C, APBA1, NDST1, OLFM1, UHRF1, ABCG2, MT1A, GLIPR2, GADD45G, MYC, PTGES, IGF2BP1, MMP19, HMOX1, ALCAM, SLAMF9, CBLB, GATM, ADAMTSL4, WNT5B, FCGR3B, TAGAP, CYP51A1

Column: 41598_2021_90174_MOESM7_ESM.xlsx-Table_S9_NanoString-FIBS-Gene_Name; 41598_2021_90174_MOESM2_ESM.xlsx-Table_S4_NanoString-MACS-Gene_Name
Caption: RNA-seq analyses in fibroblasts. See Fig. 3E, F for selected genes and Supplementary Table **S9**  Supplementary Information 7
Genes (770): SRSF2, INHBA, PKMYT1, LRP2, PLA2G4E, ACVR2A, MAP2K4, ACAD9, HOXA10, NTRK1, BID, PPP3R1, DUSP8, AKT3, IKBKG, WNT5A, IL12RB2, WNT3, TNFRSF10B, ETS2, SMC1A, IBSP, COL27A1, CAMK2B, MAD2L2, NRAS, JAK2, NFKBIZ, CACNA1H, TNN, HES5, CDH1, NFKB1, NTHL1, IRAK3, CCNE2, APC, NODAL, LEPR, IL22RA1, HDAC1, PIAS1, CCND2, RPS6KA6, PTPN11, IL1R1, SSX1, FAAP24, RPS6KA5, MAPK3, NBN, CDC14B, FZD10, TET2, BCL2L1, HOXA9, RUNX1T1, COL5A2, FGF9, CHEK1, ID1, GNA11, FAS, WNT2, PPARGC1A, GPC4, COL4A5, PLA2G4A, ARNT2, CACNA2D1, SHC2, SOS2, MAPK12, PLA2G5, NOL7, KRAS, CACNA2D2, FGF22, ACVR1C, LAMC3, SPRY4, CDKN2B, CDKN1B, PTEN, HSPA2, FOS, IL20RB, SHC1, CHUK, HELLS, FGFR2, GRIN1, FANCC, WNT2B, INHBB, BMP7, PCK1, FANCG, NPM1, XRCC4, WNT10A, VEGFD, RASGRP2, THEM4, BCL2, FUT8, PPP2R2C, CYLD, ID4, CDC25B, CLCF1, LAMA3, FCF1, AKT2, GZMB, MGMT, THBS4, WNT4, TCL1B, CUL1, MAPK9, SUV39H2, GLI1, RELN, SMAD9, NCOR1, CC2D1B, MAP3K8, HMGA2, GNAQ, FANCA, RPS27A, BRIP1, WNT6, BIRC3, EYA1, BNIP3, DDX50, FANCF, NOTCH3, PDGFB, HES1, HDAC2, GRB2, NOTCH2, STMN1, IL11, DUSP10, VPS33B, GNGT1, PDGFC, SKP2, FZD3, MAP2K6, PTCH1, FZD7, TRAF7, GSK3B, CACNA1G, TCF3, PPP2R1A, SOS1, GTF2H3, CREB3L4, RRAS2, IL12B, ZNF384, CALML3, FGFR3, IL20RA, IFNA17, ETV7, LAT, THBS1, TNF, ENDOG, MAPT, RAF1, PLCE1, PPP3CA, LEFTY2, FN1, H3-5, STAT3, SLC4A1AP, JAK1, SKP1, CD40, CACNB4, FLNA, DKK2, TGFB2, H3C8, CACNB2, FZD9, ETV1, CEBPA, BRCA2, COL24A1, RAC2, RASA4, CDC7, CASP12, EGF, CDKN2C, ATRX, PIK3CA, GNG7, RAD21, NKD1, UBE2T, EPHA2, MMP9, CCNB3, DNMT1, DLL1, EIF4EBP1, FGF17, IL11RA, RHOA, DUSP4, TGFB1, SMARCA4, PRKACA, IGF1R, SMC1B, FGF5, EGFR, SOX17, NOS3, POLB, CRLF2, MAP3K1, CCNO, ITGA2, RFC4, SOCS3, XPA, CCNB1, ZBTB32, COL5A1, GRIN2A, ABL1, CBLC, COMP, TNFRSF10A, MEN1, FOXL2, SETD2, JUN, MSH2, IGFBP3, HDAC10, SPP1, PROM1, PLCG2, TNFRSF10C, WNT7B, GRIN2B, BAX, VHL, DUSP5, AKT1, PBRM1, CACNA1C, SP1, MRPS5, PRKACB, BDNF, CACNG4, WNT7A, CASP7, HSP90B1, NOG, PLD1, COL4A3, POLE2, DTX1, CD14, CACNA2D4, FST, PPARG, CDC14A, ITGA8, NSD1, WNT5B, KMT2D, PDGFD, LFNG, FGF19, NGFR, SYK, EFNA2, IL10, TBL1XR1, FOSL1, SFRP4, SMC3, STAT4, MAPK8IP1, FGF20, TSPAN7, FLNC, PLA1A, PRKAR1B, PTPN5, CREBBP, MCM5, KDM6A, GADD45B, PTPRR, EP300, FGF13, AR, PRKCG, TNC, AMH, SMARCB1, APH1B, POLD1, SMAD4, IL5RA, ITGB6, IL3, RUNX1, AGK, LIF, PPP2R2B, TTC31, IL23R, DNMT3A, EPO, FLT3, BMP2, MPO, ZKSCAN5, PRL, PRMT8, IDH2, DDB2, CDC6, LAMB3, AFDN, ITGB7, FUBP1, NASP, ITGB4, STAG2, FGF14, ZBTB16, IL13, FEN1, TMPRSS2, IDH1, OSM, FGF16, MFNG, ITGB8, MAP2K2, IL6R, ARMH3, STK11, NFE2L2, BCOR, PLAU, CASP10, MLLT3, SIRT4, MAP3K20, VEGFC, ZNF346, TNR, POLD4, IL1B, PLA2G10, TNFRSF10D, LEF1, SMAD3, HHIP, NUMBL, PRKCB, HOXA11, HHEX, SAP130, BIRC7, E2F1, SF3B1, NTF3, PAK5, CSF1R, PIK3CB, CEBPE, IL2RB, RET, CDC25C, ASXL1, TNFAIP3, HDAC4, IL15, MDC1, LEFTY1, NOTCH1, RAC1, SIN3A, FANCL, DUSP2, CDK2, LAMB4, NF1, CASP9, H3-3A, PRKDC, DKK1, GADD45G, CCND1, B2M, PTCRA, BRCA1, ZNF143, RASGRF1, RIN1, ARID2, SOST, SPOP, KDM5C, CAPN2, FLT1, WT1, TCF7L1, WEE1, SHC3, LIFR, SOCS2, CNOT10, PIM1, ZC3H14, RAD52, MMP7, HSPB1, CDKN1C, FGF2, TLR2, PIK3R3, IL23A, LIG4, MTMR14, ETV4, SFRP2, CCNE1, EZH2, COL1A2, FZD8, CHEK2, NPM2, IL2RA, HSPA1A, NF2, RELA, MPL, JAK3, MLF1, ERCC3, MYC, RAD51, DDIT3, PAK3, NUPR1, LAMA1, SF3A3, MAPK8IP2, FGF12, GATA1, MECOM, ALKBH2, DHX16, ANGPT1, COL3A1, KMT2C, TRIM39, EFNA5, PDGFRB, H3C2, LAMA5, TNFSF10, DUSP6, PHF6, USP39, EFNA1, DLL4, PRKAA2, DTX3, BAD, FGF23, NSD3, SPRY1, DTX4, POLR2H, ITGA6, FGF6, MLH1, EIF2B4, TLK2, SMO, CXCL8, PDGFRA, CHAD, UTY, CASP8, RBM45, GHR, COL4A6, NGF, DAXX, RAC3, CDK4, CCNA1, IL1A, NR4A1, STAT1, IL7, PBX1, SMAD2, HDAC6, FGF7, AXIN2, SHC4, SGK2, HSPA6, CDKN1A, E2F5, RAD50, MUTYH, TFDP1, BMPR1B, FANCE, CBL, PAX5, DLL3, CD19, DNAJC14, MNAT1, PIK3CD, FGF21, CACNA1E, IL19, RASAL1, TIAM1, FGF11, TTK, HDAC3, ID2, TGFB3, IFNA7, LAMC2, CCND3, COL6A6, IFNA2, PIK3R1, PGF, U2AF1, RFC3, PRKCA, PLA2G3, TSC1, CALML6, BMP8A, ITGB3, FASLG, PRLR, CNTFR, PLCB1, CSF2, BMP6, EFNA3, PIK3R4, PRPF38A, GATA3, COL11A1, MCM4, SPRY2, ITGA3, PITX2, MYCN, PLA2G4F, PAX8, COG7, RASGRP1, CDKN2A, FGF8, FGF3, IKBKB, MSH6, CCR7, KAT2B, PPP3R2, ERCC6, CSF3R, POLR2D, SIX1, COL4A4, LEP, CACNB3, GPATCH3, SETBP1, CACNA1D, ARID1A, PPP3CB, COL11A2, ALKBH3, VEGFA, CNOT4, MAPK8, MAP3K13, LTBP1, HGF, PCNA, CACNA2D3, TLR4, TSHR, TMUB2, HMGA1, WNT16, FGFR1, HDAC5, BMP5, TLX1, IL22RA2, PBX3, RB1, MYD88, PML, GNG12, ITGA9, CDKN2D, IL1RAP, IL7R, MAP3K12, CSF3, CACNG6, GDF6, CTNNB1, ARID1B, PDGFA, CIC, GADD45A, NR4A3, FBXW7, PRKAR2A, SFN, POLR2J, GAS1, FANCB, H3C10, NFATC1, PRKAR2B, ERBB2, IL6, NSD2, AMMECR1L, IFNG, ATR, MCM7, PIK3R5, TGFBR2, KIT, IRAK2, FGF18, MDM2, ACVR1B, HRAS, HNF1A, DKK4, IRS1, FZD2, GNG4, JAG2, TPO, COL1A1, MTOR, PLAT, IL3RA, NUBP1, RBX1, PAX3, FOXO4, BMP4, CDC25A, GATA2, ZIC2, KLF4, FGF10, CREB5, PLA2G2A, MET, WNT11, MAP3K5, CALML5, BCL2A1, AXIN1, IL1R2, SOCS1, MAP3K14, UBB, CREB3L1, BRAF, RXRG, CACNG1, GRIA3, FGFR4, CREB3L3, GLI3, MRM2, RNF43, KITLG, ERCC2, HPGD, PRDM1, MAPK10, MAP2K1, SFRP1, PIK3R2, FGF4, ATM, PPP3CC, CARD11, CDK6, MMP3, IL13RA2, PRKACG, ALK, PLCB4, CASP3, MED12, IL12A, MAPK1, AMER1, NFKBIA, EPOR, SOX9, DDIT4, MAML2, JAG1, WIF1, GNAS, BAMBI, CCNA2, PRKX, COL2A1, HDAC11, PTTG2, MCM2, ITGA7, WNT10B, TP53, FGF1, MYB, CXXC4, NTRK2, IL24, RPA3, H2AX, BAIAP3, BAP1, TSLP, PPP2CB, RASGRF2, PLA2G4C, PIK3CG, IGF1, EDC3
